Paper: PMC11529322
Source: Rummagene, which extracts columns of genes from supplementary tables. Genes are given as human symbols even where the study used another organism, and not in the table's order.

Column: 12967_2024_5801_MOESM2_ESM.xlsx-Table_S2-Unnamed_1
Genes (33): AFP ANGPTL3 BCAM BDNF BTC CCL13 CCL25 CCL5 CCL7 CCL8 CD40LG CD99 CHI3L1 CXCL11 CXCL5 EGF ESAM FAP HGF ICAM1 IGFBP6 IL3 MMP2 SFTPD SLAMF1 SPP1 TFPI THBS1 TIMP1 TLR4 TNFRSF13B TNFSF10 TNFSF14
